Paper: PMC12417823
Source: Rummagene, which extracts columns of genes from supplementary tables. Genes are given as human symbols even where the study used another organism, and not in the table's order.

Column: noaf089_suppl_supplementary_material.docx-0-Gene
Genes (14): CRY1 DAAM2 DBP DDIT4 EPHX2 FAAH2 FOSL2 GAPDH IL6 PER1 PER2 PPIA RPLP0 TBP
